Paper: PMC5748568
Gene lists read by software from the paper's tables and supplementary files (Rummagene). Names were converted to human gene symbols, whatever the organism studied; row order is not kept.

Column: proteomes-05-00033.nxml--Gene
Caption: our object here is HCC, we narrowed the analysis on biomarkers for this tumor (**Table 1**)  A list of known and potential biomarkers for hepatocellular carcinomaAFPGPC3F2SPP1HSPB1HSPA4FUCA2SART3GOLM1ANXA2AZGP1SRCSRPK1FGGPGRMC1CYB5ACTSBHPTK1
Genes (19): AFP ANXA2 AZGP1 CTSB CYB5A F2 FGG FUCA2 GOLM1 GPC3 HP HSPA4 HSPB1 PGRMC1 SART3 SPP1 SRC SRPK1 TK1

Column: proteomes-05-00033-s001.xlsx-Detected_in_HepG2_only-Protein
Caption: Click here for additional data file
Genes (167): ACOT7 ACSL3 ACSL4 ADAR AFP AGFG1 AIFM2 AKAP8 AP3B1 APEH API5 ARRB1 ATP5PF ATXN10 BAG6 BANF1 BCAM BCCIP CCAR2 CCNK CDK1 CEBPZ CHD4 CIAO2B CLPX COPS7B COX20 CSE1L CUTA CYCS DDB1 DDB2 DDX18 DDX21 DDX23 DDX42 DDX46 DDX6 DEK DHX15 DPP3 DPP4 DUT EIF3C EIF3J EIF3L ELP1 EMC1 ENPP1 ERH EWSR1 FABP5 FBXO2 FEN1 GCN1 GCSH GNL3 GPC3 GTF2I H1-0 HCFC1 HDAC2 HK2 HMGB2 HMGB3 ICAM1 IGF2R IGSF1 IPO4 IPO5 IPO7 IST1 ITPA IWS1 KTN1 LAGE3 LAMB1 LSM3 MACROH2A2 MCM2 MCM3 MCM5 MCM6 MCM7 MRTO4 MSH2 MSH6 NAA15 NAP1L4 NEURL1 NGDN NOP58 NPC2 NPLOC4 NPM3 NQO1 NUCB1 NUP85 NUP93 NUTF2 OGFR PAK2 PDCD11 PDCD5 PDCD6 PEG10 PEG3 PELP1 PEX14 PGP PLOD1 PLRG1 PPM1G PREB PRKDC PRPS2 PSMD3 PTPRK PYGM RAB1A RAD50 RBM12 RBM25 RBM39 RCC2 RCN2 RHOG RRM1 SAFB SAFB2 SART3 SCRN1 SET SF3A1 SF3B2 SF3B3 SF3B6 SKP1 SRC SRPK1 SRRT SRSF2 SRSF4 SSRP1 STAU1 STMN1 STRN3 STX7 SYAP1 TBCB TBL3 TFB1M TOP1 TPR TRIM28 TRMT1 TRMT61A U2AF2 U2SURP UBA6 UBE2I UBE2O UBR4 WDR5 XPO1 ZFR ZYX

Column: proteomes-05-00033-s001.xlsx-Detected_in_HepG2_only-Gene
Caption: Click here for additional data file
Genes (291): ACO1 ACOT7 ACSL3 ACSL4 ADAR AFP AGFG1 AIFM2 AKAP8 ANP32B ANP32E AP3B1 APEH API5 ARFGAP1 ARG2 ARHGAP18 ARID3A ARRB1 ASPSCR1 ASRGL1 ATP5PF ATP6V1G1 ATXN10 ATXN2L BABAM1 BAG6 BANF1 BCAM BCCIP BCLAF1 CAD CAPN1 CAPRIN1 CAST CCAR2 CCNK CDK1 CEBPZ CHD4 CHMP4A CIAO2B CLPX COPS7B COX20 CSE1L CTSC CUTA CYCS DAP3 DCTPP1 DDB1 DDB2 DDX18 DDX21 DDX23 DDX42 DDX46 DDX6 DEK DHX15 DPP3 DPP4 DPYSL4 DUSP9 DUT DYNLL1 EIF2B2 EIF2S3 EIF3C EIF3J EIF3L ELP1 EMC1 ENOPH1 ENPP1 EPB41L2 ERH EWSR1 FABP5 FAHD2B FAM114A1 FAU FBL FBXO2 FEN1 GCN1 GCSH GDI1 GK3 GLB1 GLG1 GNL3 GPC3 GTF2I H1-0 H1-4 H2AC11 HCFC1 HDAC2 HDGFL2 HK2 HMGB2 HMGB3 HNRNPUL1 HNRNPUL2 HSPA4 HSPH1 ICAM1 IGF2BP3 IGF2R IGFBP1 IGSF1 IPO4 IPO5 IPO7 IST1 ITGA2 ITPA IWS1 KPNA2 KPNA3 KTN1 LAGE3 LAMB1 LSM3 LUC7L2 MACROH2A2 MAN2A1 MAPK1 MCM2 MCM3 MCM5 MCM6 MCM7 MRPL12 MRPL22 MRPL9 MRPS18A MRPS7 MRTO4 MSH2 MSH6 MTHFD1L MYBBP1A NAA15 NAP1L4 NDUFA12 NDUFB6 NEU1 NGDN NHERF1 NIPSNAP2 NOP58 NPC2 NPEPPS NPLOC4 NPM3 NQO1 NUCB1 NUP155 NUP210 NUP85 NUP93 NUTF2 OGFR PAK2 PDAP1 PDCD11 PDCD5 PDCD6 PEG10 PEG3 PELP1 PES1 PEX14 PFAS PGD PGP PLOD1 PLRG1 PPAT PPM1G PREB PRKDC PRPF6 PRPF8 PRPS2 PSMA8 PSMD3 PSPH PTPRK PYGM RAB1A RAD50 RANBP3 RANGAP1 RBM12 RBM25 RBM39 RCC2 RCN2 RDX REXO2 RHOG RPS24 RPS28 RPS6KA3 RRM1 RSL1D1 S100A1 SAFB SAFB2 SART3 SCAMP2 SCRN1 SDAD1 SEC16A SET SETSIP SF1 SF3A1 SF3B2 SF3B3 SF3B6 SKP1 SLC16A3 SLC25A6 SLC3A2 SMCHD1 SNRNP70 SNRPC SNRPE SORT1 SPATS2L SPTLC1 SRC SRM SRPK1 SRRT SRSF11 SRSF2 SRSF4 SSRP1 STAU1 STMN1 STRN3 STX7 SUPT16H SYAP1 TBCB TBL3 TCERG1 TFB1M THRAP3 THUMPD1 TIMCC TK1 TM9SF4 TMPO TOP1 TP53I3 TPR TRIM28 TRMT1 TRMT61A TSLIG3A TSLIG3B TUBA8 TXNDC12 U2AF2 U2SURP UBA2 UBA6 UBE2I UBE2L3 UBE2O UBQLN2 UBQLN4 UBR4 UGGT1 USP11 VSNL1 WARS1 WDR5 XPO1 YBX3 ZCCHC3 ZFR ZNF207 ZYX
